Source: Rummagene, which extracts columns of genes from supplementary tables. Genes are given as human symbols even where the study used another organism, and not in the table's order.

Genes (870): NAA50 EPDR1 RBM20 MT-ND1 SPTB TM6SF1 SELENOW NDUFAB1 PPP1R27 YIPF7 COQ9 PRKN GOT2 CAP2 BTNL2 NFIX ACTN2 MDH2 RRAGD BTBD6 MAPT OPN4 DEXI P2RY2 NDUFB10 ECI1 TMEM108 GPD1 OR5H2 CHRNA1 GDNF PTGES3L SCN4B EGLN1 CS RASA4B CHRND CDK16 PDE4DIP IP6K3 ACOT6 COQ8A MRLN GBE1 DBNDD2 ZNF853 SYNPO2 PPIAL4E NDUFAF5 ASB5 PLIN5 C19orf47 PPP1R1A SLC16A3 PTX3 NDUFS7 TCAP ARPP21 USP28 CKMT2 ACADS OR2S2 DGCR6 MYBPH KY PDK2 PDLIM7 ASB14 CACNA1S MYOZ1 FGF6 MYORG SMCO1 KPNA4 TMEM201 GLRX SIX2 CRAT MYH14 EGFLAM SGCA PRKCQ SYNM LMOD3 UBE2D1 PCBP4 FYTTD1 BAG3 MT1A KBTBD12 MYOZ3 IGDCC4 MT-CO3 TNFRSF13B RGMA COX6A2 STAC3 CMBL NPHP1 CHCHD3 SLC25A11 FEM1A SMTNL2 PYGM COMP ADPRHL1 STH SYNE2 PPP1R3A TARS3 FNDC5 UQCR10 TRO SLC25A34 SVIL ARX ASB2 PPM1J STK25 EPM2A NDUFB1 CDH15 ALPK2 TUBA4A MRPS18A CTNNA3 AMOTL1 SPAG7 PIN4 CACNG1 USP6 AIMP2 PLCD4 MYO18B PITX3 GYG1 DEPTOR ZBTB18 ECHDC3 TMEM38A B3GALT1 TMEM143 PPP2R3B SYPL2 PKIA ACADM TMOD1 HOXC8 TMOD4 NDUFS1 MAP2K6 MYH7 SPEG MAMSTR CIROZ TPM1 ANKRD2 MYOM1 AKAP6 KLHL33 OPTN NKAIN1 MYL2 CCDC39 FGF13 CA3 MARCOL FZD9 BLCAP GDF1 XPO4 ATP5PB MT-ND3 RAPGEF1 TNNT3 DENND2C PSME4 ANKS1B PEBP4 CAMK2G PDHX KPNA1 EIF3J LMCD1 XIRP2 CTDNEP1 ZNF703 PPTC7 DUSP26 FSD2 MSTN PAX7 ART1 CFAP61 HOMER1 MYH4 SGCG PPIAL4G CHRNA10 MYLK2 PDE7A CCDC28B KIAA1217 EMC6 MT-CYB KCNQ5 GALR3 GHR MYPN COX7A1 FAM47E-STBD1 CUTC ST3GAL3 BCL6 UBE2G1 SYNPO PLA2G4C RNF123 RNF157 BCCIP PPDPFL TMEM182 CORO6 STRIP2 UBE2B LSM10 PTGES2 SLC25A48 SLC2A4 MYH1 GPD1L SNTA1 FXR2 MYLK3 TNNI1 KLHL34 CHCHD10 OR13C9 SRPK3 NT5M SEMA4D OSBPL1A NPLOC4 ACTN3 PHYH EXTL1 SIM2 SHISA4 SLC25A30 AAMDC HSPB2 CASTOR2 GPR85 LRRC2 RGS9BP OSBPL6 GPT LINGO4 CLIC5 EGF TBC1D8 ZNF106 C1QTNF9 CHAF1B MLIP TMPRSS5 ASB10 PALMD KBTBD13 PLIN4 KLHDC3 ANGPTL7 CEP85 DOK7 USP24 TNNI2 LIMCH1 MYH2 SIX4 CFAP46 MFN2 DHRS7C ALDOA FHL1 HSPB6 DDIT4L CDC37L1 DHRS7 DTNA SLC7A2 NANOS1 SLN NDRG2 TRDN LGI4 MYF5 LGR5 PDK4 MYL6B AKAP1 REX1BD CCDC195 GADD45A EYA4 ATP1A2 GOT1 RBFOX1 NDUFB4 PRSS56 BHLHE41 MAFA HOXC10 MAP3K7CL MT-CO2 LDHD GTF2IRD1 MAP6D1 ADCY9 RAD23A CAVIN4 FHIP1A P2RX5 YWHAG MEF2D MRPL41 ATP2B2 IDH2 CARM1 HDAC4 PHTF2 ACTA1 TMEM52 EMC10 KLHL41 PHKG1 LPIN1 NLRP2B DOK5 SLC8A3 NDUFS6 KIF1C DNAJA4 MAP4 SCX ABLIM2 PDHA1 MT-ND4L CASQ1 ANO5 VDAC3 PAM16 TAL2 PPP1R14C NDUFB7 PRKAG3 ACHE TPI1 ASB8 LBX1 ATP1B4 TRIM55 MEF2C CRYAB EEF1A2 NECAB3 YBX1 CACNB1 TBX15 ATP5F1D HSPA2 ANKRD23 ASB11 STBD1 NDUFV3 MB AGPAT3 MAPK12 KLHL31 NFIC MYOD1 RAB12 MYOM3 MRPL33 CTAG2 COX6C RILPL1 PAIP2B HSPB8 MYL11 MYL1 IDI2 MACROD1 RETREG1 OBSCN CAMK2B NDUFC1 MYPOP MAPKAPK3 CDH4 WNK2 NDUFA7 ADSS1 ITGA7 ATP2A1 PTPN3 RHOBTB1 DDN CHRNG UACA MINAR2 LMO1 BZW2 OR13J1 CALML6 MUSK COX10 FBP2 TXLNB JSRP1 SLC19A2 MUSTN1 DAPK2 VGLL2 SCHIP1 KLHL40 PLAAT1 PGP PLPP7 DUSP29 ANK2 CYC1 OGFOD1 CECR2 FOXO1 CARNS1 TNNC1 SLC25A12 PFKFB1 NDUFB3 TMEM70 CPEB4 FABP3 EHBP1L1 COX7C UQCR11 PCDHB1 UBAC1 RBM38 TRAK1 MKNK2 SNRNP25 UQCRB COBL HJV MYBPC2 DMPK TRIM72 CFL2 KRTAP5-4 SMARCD3 SSH2 NXPE3 CSRP3 UBE2D4 COQ10A NDUFB11 APOBEC2 PFKM PANK4 HYAL4 ANKRD1 CACNA2D3 MYMK BEST3 CDNF BTBD1 RAPSN FKBP5 IGFN1 CAV3 FXYD1 FASTK KCNT1 CNTFR PABPC4 MT-ND6 ESRRA GRSF1 PERM1 YBX3 PPP2R3A SEMA6C MYL3 ASB12 RILP NT5C1A MT-ATP8 SBK1 GPT2 WBP1L LIN7B TP63 MID1IP1 ACSS2 IPO13 POLR2J3 LSMEM1 MAPRE3 CCDC85B GPR157 WBP4 ENDOG LRRC30 KPNA3 SCN2B OR2K2 CAND2 NATD1 TUBA8 SIRT2 HADHB GMPR KLHL38 PACS2 USO1 ASB4 PRKAA2 PADI2 UQCRQ TRPV3 MYF6 MYH7B COX5B AK1 HSPB3 NTMT2 DDI2 FBXO40 MYH13 SLC25A4 USP38 KLLN CMYA5 TBX1 APOL5 NDUFS2 SHISA2 RTN2 RCC1L PPM1N MYADML2 AMPD3 CPT1B LSMEM2 UBE2QL1 DPRX FBXO32 CAPN3 CIMIP2B ARID5B NDUFA12 COX5A ORAI1 SYNC MYO18A COXFA4 DYRK1B USP2 EIF1AY TCEA3 NODAL MSI1 TWF2 SH3BGR UNC45B SLC22A3 PSMD2 ZYG11B HSPB7 TRIM7 PDLIM5 OR5K2 CHRNB1 FLNC USP13 ITGB1BP2 SLC35G3 ALKBH5 KCNA7 ZNF784 KIAA0408 IL17D UQCRHL MIB2 TCF15 PARVB ITIH6 CLCN4 NDUFV1 PDGFA LMOD2 CHAC1 OSBPL11 PLEC LRRC3B ZNF865 KLHL30 SLC29A2 TOMM7 UCN S100A1 FGF8 PACSIN3 ADSL CIPC ECPAS RXRG GYS1 VDAC1 DCAF6 DNASE1L1 GBX1 MT-ND5 SEC14L5 ZFAND5 ACACB ENTREP1 KIF1B FAM220A FXR1 TRIP10 ASB15 TMEM233 NEB NOS1 CLIP1 MYL12A PKM MLF1 SUCLA2 PDLIM3 SYNPO2L SLC7A6 CYCS GRIP2 RASGRP3 RBM24 KRTAP19-3 TACC2 CD99L2 UQCRC1 BIN1 RPP25L PTGES3L-AARSD1 UPK3A CHMP1B CKM NMRK2 ANKRD9 HEXIM2 DCUN1D2 RPUSD4 LRRC38 RYR3 SPDYE6 EN1 ACO2 ERFE SIX1 FAM78A DUSP3 PIP4K2B PROB1 CAMK2A KCNJ12 MYOM2 ART5 PITX2 AGBL1 UQCRFS1 CA14 NIPSNAP2 SCN1B MYH8 DIAPH1 ATP5ME METTL21C ABCF1 POPDC3 LRRC20 NIPSNAP3B SMYD1 RASA4 NEURL1 FYCO1 MYOT PTP4A3 NRDC CACNG6 NOL3 JPH1 NNT SLC36A2 TPM2 TNNT1 UQCC1 SLCO5A1 SNAI3 PLEKHF1 JPH2 PSMC1 C10orf71 EFR3B CIMAP1D TBC1D17 ASB16 GAPDH DNAJB5 MYH3 ANK1 THBS4 PTP4A1 PPP1R3C DPF3 PRKAB2 AGL XIRP1 DCUN1D3 ZNF750 OTUD1 VHLL MIOS HOXC11 SLC16A10 SMPX POPDC1 MRPL15 AMPD1 CEBPB PCBD2 RPP14 NFE2L1 P2RX6 PDE4D MN1 HOXA7 MAP3K20 LRRC37A SCN4A PCNT HS3ST5 SLC35E4 ARRDC2 NDUFB9 GTF3C6 HCFC1R1 PGBD4 UTP11 SAMD4A MYOZ2 PPFIA4 IL6R SH2B2 FHOD1 MSS51 RPL3L COX8A SDHA SOD2 MT-CO1 TNNC2 ACYP2 RTP2 TMEM38B CACNA2D1 TBPL2 NEXN MRPS24 NDUFA1 HHATL MYOG FITM1 STIMATE-MUSTN1 RORC HRC RYR1 WDR62 SRL TRIM54 NDUFS3 ABCA5 C15orf61 PGM1 RCSD1 TTN LRRC39 NRAP NEDD4 ADCY2 ASB18 MYLK4 MTLN PHKA1 ALPK3 GAMT PPARGC1A HOXC9 NDUFS8 HINT3 STRIT1 TRIM63 MYBPC1 UQCC6 OGDH FKBP3 ZNF593 PRADC1 MYL10 ATP2A2 FHL3 PFKFB3 CCDC43 DGLUCY CSDE1 EIF1 FRMD3 DBNDD1 PINK1 ART3 PPP3CB PGAM2 ABRA KCNS3 MAST2 PLCD3 CLTCL1 MAP7D1 NDUFA9 TPM3 DVL1 TOM1 OR9Q1 LRRC14B ZBTB47 UCP3 LRTM1 KCNJ11 PGPEP1L RABL6 GADL1 CAST SMTNL1 PSMC3 LDB3 CASQ2 MT-ATP6 MT1X TBC1D3K RRAD TEAD4 UBR3 ENO3 MAB21L1 SLC22A5 CYB5R1 DES RASL10B CLCN1 FAM184B DYSF
Column: 41598_2021_3393_MOESM4_ESM.xlsx-HPA_skeletal_muscle-specific-Symbol
Caption: and may thus potentially represent prominent myokine-related muscle regulatory pathways (Fig. 6, Supplementary File **3**)  Supplementary Information 4

Paper: PMC8671437 (part 6 of 6)
